Paper: PMC7117550
Source: Rummagene, which extracts columns of genes from supplementary tables. Genes are given as human symbols even where the study used another organism, and not in the table's order.

Column: fsoa-06-457.nxml-Table_1-Gene_symbol
Caption: vector (pBT3-STE-CLDN7-Cub-LexA-VP16), followed by growth on selective media identified 30 proteins interacting with CLDN7 (**Table 1**)  List of genes interacting with CLDN7 identified using yeast split ubiquitin system for membrane proteinsAPLP2CD63CCL2CNIH4DBIEIF5FBXO44GHITMGNB2HEATR5AHLA-CHLA-DPA1IFITM2ITM2BPCNAPIGKPNO1RNASEKPCS1RPL3SLC39A1SLC3A1SLC3A2SLU7NHP2L1SPP1TMX2TUBA1CVAPBVKORC1
Genes (29): APLP2 CCL2 CD63 CNIH4 DBI EIF5 FBXO44 GHITM GNB2 HEATR5A HLA-C HLA-DPA1 IFITM2 ITM2B PCNA PIGK PNO1 RNASEK RPL3 SLC39A1 SLC3A1 SLC3A2 SLU7 SNU13 SPP1 TMX2 TUBA1C VAPB VKORC1
